Source: Rummagene, which extracts columns of genes from supplementary tables. Genes are given as human symbols even where the study used another organism, and not in the table's order.

Genes (30): ARID5B, ATG5, ATXN2, BANK1, CCDC116, CDHR5, FAM167A, FCGR2A, HLA-DQB1, IKZF2, IKZF3, IL38, IRF5, ITGAM, KAZN, KCNE4, MRPL3, NCF2, PHTF1, PPARGC1B, PPP6R1, RP1, SIAH2, SPRED2, STAT4, TBC1D22B, TNIP1, TYK2, WDFY4, WHR1
Column: mmc1.docx-0-Gene

Paper: PMC11336611
